Paper: PMC7154154
Source: Rummagene, which extracts columns of genes from supplementary tables. Genes are given as human symbols even where the study used another organism, and not in the table's order.

Column: Data_Sheet_2.XLSX-Promoter_Activated_to_Inactivat-Gene_refGene
Caption: 66 variations that do not associate an epigenomic alteration were identified (Table 2, and **Supplementary Excel File S2**)  Click here for additional data file
Genes (19): TET1, VPS13B, NPHP1, FARP1, REC114, RAPH1, FAM185A, MINDY1, JAKMIP1, GABRG3, BTC, NF1, GRID1, LRP5, CAPRIN2, TMEM232, ARHGEF26, KCNIP4, NACC1

Column: Data_Sheet_2.XLSX-Promoter_Activated-Gene_refGene
Caption: 66 variations that do not associate an epigenomic alteration were identified (Table 2, and **Supplementary Excel File S2**)  Click here for additional data file
Genes (30): FRMPD4, TSPYL5, DHCR7, TEX2, NACC1, BCDIN3D, ZBTB7A, ZNF525, ZNF586, NEURL4, SGSM2, ENTREP2, DVL2, RPL10A, DSG2, INO80D, IGF2BP2, IL17D, FAAP20, CAMK2N1, TAF1A, MAP2K2, SGMS1, CELSR1, ACTN4, TSKU, TNFAIP8, ARL5B, NR2C2AP, TENT4B

Column: Data_Sheet_2.XLSX-Promoter_Activated-nearest_Gene
Caption: 66 variations that do not associate an epigenomic alteration were identified (Table 2, and **Supplementary Excel File S2**)  Click here for additional data file
Genes (32): CAMK2N1, TMPO, ZNF586, CRIM1, TSPYL5, NEURL4, NR2C2AP, TEX2, IL17D, MAP2K2, INO80D, NACC1, DLX2, ZNF525, BCDIN3D, INHBA, DSG2, IGF2BP2, ACTN4, TNFAIP8, TENT4B, RPL10A, TSR1, ENTREP2, SGMS1, SALL1, ARHGAP32, ARL5B, CELSR1, ZBTB7A, DVL2, FRMPD4

Column: Data_Sheet_2.XLSX-Enhancer_Activated-Gene_refGene
Caption: 66 variations that do not associate an epigenomic alteration were identified (Table 2, and **Supplementary Excel File S2**)  Click here for additional data file
Genes (14): HDAC5, DVL2, INO80D, TSKU, ARL5B, IGF2BP2, RASSF6, LPCAT1, BCDIN3D, DHCR7, COL1A2, ACTN4, ZNF398, DOCK3

Column: Data_Sheet_2.XLSX-Enhancer_Activated-nearest_Gene
Caption: 66 variations that do not associate an epigenomic alteration were identified (Table 2, and **Supplementary Excel File S2**)  Click here for additional data file
Genes (12): COL1A2, ARL5B, CRIM1, DVL2, ZNF865, TMPO, IGF2BP2, BCDIN3D, RASSF6, INO80D, LPCAT1, ACTN4

Column: fgene-11-00230.nxml--Gene_refGene; Data_Sheet_3.XLSX-Summary-Unnamed_6
Caption: the epigenetic modification alteration, six genomic variations, which associate differentially expressed genes, were identified (**Table 3**)  Information of six genomic variationsTNFAIP8MEF2CTEX2INHBA-AS1CAMK2N1COL1A2
Genes (5): TNFAIP8, COL1A2, MEF2C, TEX2, CAMK2N1
